Source: Rummagene, which extracts columns of genes from supplementary tables. Genes are given as human symbols even where the study used another organism, and not in the table's order.

Genes (8): TRIM21 TRIM46 FBXO31 CST1 PCBP2 ANO1 OTUD5 CKB
Column: fimmu-15-1375589.nxml-Table_2-Key_Factors

Paper: PMC11033738
